Source: Rummagene, which extracts columns of genes from supplementary tables. Genes are given as human symbols even where the study used another organism, and not in the table's order.

Genes (411): ABHD3, ACHE, ACMSD, ACSM5, ACY3, ADAMTSL2, ADCY1, ADGRF5, ADH1B, AGMO, AGXT2, ALDH1A2, ALPI, ALPK3, ALS2CL, AMACR, AMIGO2, ANGPT1, ANGPTL1, ANKS1A, ANKS4B, ANLN, ANO3, ANXA13, ANXA3, ARHGAP18, ARSB, ASPHD1, ATP6V1A, ATP8B1, ATP8B3, AVPR1A, AVPR1B, B3GNT3, B3GNT4, BBOX1, BCL2L10, BDKRB2, BEX1, BHLHA15, BIRC5, BSPRY, BTBD16, BTC, C14orf132, C1QL4, C1QTNF12, C3, C4B, C7, C8orf88, CABP1, CACNB2, CAMK1G, CCDC74A, CCDC74B, CCDC8, CCL21, CCN2, CD55, CD9, CDC50B, CDH4, CDH6, CDHR5, CFAP221, CFD, CGN, CGREF1, CHI3L2, CIB4, CIPC, CLEC18A, CLEC18C, CLMB, CLRN3, CNFN, CNNM1, COL14A1, COL21A1, COL25A1, COL4A4, COX7A1, CPAMD8, CPNE5, CPXM2, CRABP2, CREB3L1, CREB3L3, CRTAC1, CRYBG3, CRYM, CSGALNACT1, CTSK, CYBRD1, CYP39A1, DACT1, DNAJA4, DNAJB13, DNAJC22, DNASE1L3, DSG2, DSP, ECRG4, EFS, EIF1B, EIF4EBP1, EPHA1, ERICH2, ERMP1, ERP27, EXOSC7, F2RL3, FABP6, FABP7, FAM124B, FCHO1, FGF1, FILIP1L, FKBP10, FKBP1B, FLNB, FMO3, FMO5, FRY, FUOM, FUT6, FZD7, GAL3ST1, GALNT16, GALNT3, GAMT, GAS6, GASK1B, GATA2, GATA3, GCNT3, GDF7, GJA5, GJB2, GLTPD2, GMPR, GNLY, GPD1, GPD1L, GPR153, GPR15LG, GPRIN1, GPT, GRB14, GSTA1, GSTA2, GSTO2, GSTP1, GYG1, H1-2, H2AC8, H2BC8, HAPLN1, HDGFL3, HIGD1A, HNF4G, HOXB6, HPGD, HSD3B7, HSPB2, ICA1, IGF2, IGFBP2, IHH, IL20RB, IL22RA1, IL7R, INPP4B, IRF6, IRX5, ISLR, ITGBL1, ITM2C, KCNA5, KCNK3, KCNK9, KCNQ1, KCTD1, KDELR3, KDF1, KHK, KIF13B, KISS1R, KIT, KITLG, KLF5, KMO, KRT7, KRT80, KRTCAP3, LAMA2, LDLR, LGALS4, LMOD1, LOX, LRG1, LRRC70, LRRC73, LTF, LUM, LURAP1, LYG1, MAGI1, MAGI3, MAL, MAN1C1, MAPK12, MARCO, MARK1, MBOAT1, MECOM, MEI4, METRN, MGST1, MMP2, MOB1B, MOGAT3, MOXD1, MPP7, MREG, MSC, MST1, MTSS1, MTURN, MUC3A, MVK, MYBL2, MYH11, MYH14, MYO10, MYOM1, MYOZ1, MZT2A, NAP1L2, NAT8, NBL1, NDRG2, NECAB1, NEDD4L, NEXN, NFASC, NGEF, NHERF4, NHSL2, NKD2, NLRP6, NPTX2, NR1H4, NR2F1, NR3C2, NRTN, NSUN7, P4HB, PALLD, PARM1, PCOLCE2, PCSK6, PDE1A, PDGFRA, PDLIM4, PERM1, PGF, PGM5, PHYHD1, PIP5K1B, PIPOX, PKLR, PLA2G4A, PLCG2, PLCL1, PLN, PLPP2, PLPPR5, PMAIP1, PODN, PPARGC1A, PPP1R12B, PPP1R14C, PPP1R14D, PRAME, PRAP1, PRIMA1, PRKCD, PRODH2, PRR15L, PRR7, PXK, PYCR1, QPRT, RAB37, RASD1, RCAN2, RDH5, REC8, RERGL, RFTN2, RGS16, RHBDL1, RIOX2, RNASE2, RNASET2, RNF150, RNF43, RPS6KA6, RTN4RL1, S100A14, SACK1G, SC5D, SCD, SCD5, SEMA6D, SERINC2, SERPINA1, SERPINA6, SERPINE2, SERPINF2, SETMAR, SEZ6L2, SFRP1, SHH, SHROOM3, SIRPB1, SLC13A1, SLC16A13, SLC16A5, SLC17A2, SLC19A2, SLC23A1, SLC24A3, SLC29A2, SLC2A5, SLC39A5, SLC43A1, SLC5A10, SLC5A9, SLC67A1, SLC7A8, SLIT2, SMLR1, SNAP25, SOCS2, SPEF1, ST3GAL6, SUSD1, SVEP1, TACSTD2, TAL1, TBC1D1, TBX3, TCEAL7, TCF21, TCIM, TFCP2L1, TFPI2, TGFB2, THRB, THSD7A, TIPE3, TK1, TLE2, TM4SF5, TM6SF2, TMC4, TMEM178A, TMEM184A, TMEM198, TMEM233, TMOD2, TMPRSS3, TMT1B, TNFAIP6, TNXB, TOX3, TRIB3, TRIM2, TSPAN5, TSPAN7, TTC9, TTYH3, UBE2QL1, UBL3, UCN, UGT1A6, UGT1A9, VCAN, VSIG1, VSIG2, WDR72, WIPF3, WNT3, ZBTB47, ZDHHC2, ZDHHC23, ZDHHC3, ZFP28, ZIK1, ZNF154, ZNF418, ZNF577, ZNF649, ZNF662, ZNF677, ZNF772, ZNF853, ZP3
Column: KBIE_A_1922330_SM6579.xlsx-Table_S2-Table_S2_The_414_differentially_expressed_genes_between_the_genomic_stable_group_and_the_genomic_unstable_group
Caption: Supplemental Material  Click here for additional data file

Genes (108): ACHE, ACMSD, ADCY1, ADGRF5, AGXT2, ANKS4B, ANLN, ANO3, ATP8B3, AVPR1B, BBOX1, BIRC5, BSPRY, C3, CCDC74A, CCDC74B, CDH4, CFAP221, CGN, CHI3L2, COL21A1, COL4A4, CRABP2, CRYBG3, DSP, ECRG4, EIF4EBP1, ERMP1, F2RL3, FAM124B, FCHO1, FKBP10, FRY, FUT6, GASK1B, GATA2, GDF7, GJA5, GPR153, GPRIN1, HPGD, HSD3B7, IL20RB, INPP4B, IRF6, IRX5, KDELR3, KDF1, KHK, KIF13B, KITLG, KMO, KRT80, LRRC70, MAGI1, MAGI3, MPP7, MSC, MTSS1, MYBL2, MYH14, MYOM1, NDRG2, NLRP6, NR2F1, NR3C2, P4HB, PGM5, PIP5K1B, PLCL1, PMAIP1, PPP1R12B, PRR7, PYCR1, RCAN2, RFTN2, RNASE2, RNASET2, RPS6KA6, SHROOM3, SLC39A5, SOCS2, TAL1, TBC1D1, THRB, THSD7A, TMEM233, TMOD2, TNXB, TOX3, TRIB3, TRIM2, TSPAN7, TTC9, UCN, VSIG1, WDR72, WIPF3, WNT3, ZFP28, ZIK1, ZNF154, ZNF418, ZNF577, ZNF649, ZNF677, ZNF772, ZP3
Column: KBIE_A_1922330_SM6579.xlsx-Table_S3-Table_S3_The_108_genomic_instability-associated_genes_used_for_classification
Caption: Supplemental Material  Click here for additional data file

Genes (79): ADCY1, ADGRF5, ANLN, ANO3, ATP8B3, BBOX1, BIRC5, BSPRY, C3, CCDC74A, CCDC74B, CFAP221, CGN, CHI3L2, COL21A1, COL4A4, CRABP2, ECRG4, EIF4EBP1, F2RL3, FCHO1, FKBP10, FRY, GASK1B, GATA2, GDF7, GPRIN1, HSD3B7, IL20RB, IRF6, IRX5, KDELR3, KITLG, KMO, KRT80, LRRC70, MAGI1, MAGI3, MPP7, MTSS1, MYBL2, MYOM1, NDRG2, NLRP6, NR2F1, NR3C2, P4HB, PGM5, PIP5K1B, PLCL1, PRR7, PYCR1, RCAN2, RFTN2, RNASE2, RNASET2, RPS6KA6, SOCS2, TAL1, THRB, TMEM233, TMOD2, TNXB, TOX3, TRIB3, TRIM2, TSPAN7, VSIG1, WDR72, WIPF3, ZFP28, ZIK1, ZNF154, ZNF418, ZNF577, ZNF649, ZNF677, ZNF772, ZP3
Column: KBIE_A_1922330_SM6579.xlsx-Table_S4-Table_S4_The_79_differentially_expressed_genes_in_genomic_instability-associated_subclasses
Caption: Supplemental Material  Click here for additional data file

Genes (14): ADGRF5, ANO3, GDF7, INPP4B, MAGI1, MYH14, NR2F1, PIP5K1B, PLCL1, RFTN2, TAL1, TBC1D1, TMOD2, ZFP28
Column: KBIE_A_1922330_SM6579.xlsx-Table_S5-Table_S5_Genomic_instability-associated_genes_with_significant_prognostic_value; KBIE_A_1922330_SM6579.xlsx-Table_S5-Unnamed_2
Caption: Supplemental Material  Click here for additional data file

Genes (157): ABCG2, ACHE, ADH1B, AGTR1, AIM2, AJAP1, ANGPT1, AQP9, ATP1A2, ATP8B3, AVPR1A, BEX1, BSPRY, C1QL1, C1QTNF12, C3orf70, CA4, CAMK1G, CCDC85A, CDC50B, CDHR1, CHI3L2, CLIC5, CLMB, CNFN, COL21A1, COL25A1, CRTAC1, CRYBG3, CTLA4, CXCL13, CXCL5, CYP39A1, DACH1, DNAJB13, DNASE1L3, EBF2, EBF3, ECRG4, EGF, ENAM, ESRRG, F12, FABP4, FCHO1, FGA, FGF1, FHIP1A, FILIP1, FOXP3, FRY, FUT1, GALNT16, GFPT2, GPR15LG, GPR20, GPR35, GRIK3, GUCA2B, GUCY1A2, HECW2, HSD17B3, IFI30, IGFBP1, IL20RB, IL33R, INSYN2B, KCNAB1, KCNN3, KIT, LAG3, LAMA2, LAMC3, LBP, LRRC4, METTL24, MFSD2A, MISP, MOCOS, MXD3, MYBL2, MYRIP, MZB1, NBEAL1, NCR3LG1, NOS2, NR3C2, NTRK2, PABPC4L, PBX1, PBX4, PDCD1, PDE2A, PDE7B, PIEZO2, PLCL1, PLPP2, PPP1R14D, PPP1R1A, PRAME, PRKG1, PRLR, PRND, PRR15L, PXDNL, RERGL, RGS7BP, RHBDL1, RNF180, RPS6KA6, SAA1, SCN4A, SELE, SEMA3G, SEMA6D, SFN, SFRP1, SIM1, SIRPG, SLC10A6, SLC12A2, SLC14A1, SLC17A9, SLC34A2, SLC38A11, SLC5A4, SLC6A19, SLIT2, SPINK13, ST6GALNAC3, STUM, SUCNR1, SVEP1, SYCE1L, TAL1, TBX3, TCF21, THSD7A, TIMP3, TMEM92, TMOD1, TMOD2, TMSB15A, TNFRSF18, TNFRSF9, TNFSF14, TNXB, TOX3, TRPC6, TTC9, UBE2QL1, UCN, XCL1, ZIK1, ZNF366, ZNF471, ZNF772
Column: KBIE_A_1922330_SM6579.xlsx-Table_S9-Table_S9_Th_differentially_expressed_genes_between_the_high-risk_group_and_the_low-risk_group
Caption: Supplemental Material  Click here for additional data file

Paper: PMC8806326
